Paper: PMC3598775 (part 2 of 2)
Source: Rummagene, which extracts columns of genes from supplementary tables. Genes are given as human symbols even where the study used another organism, and not in the table's order.

Column: 1471-2164-14-102-S4.xlsx-Sheet1-Unnamed_65
Genes (28): ANGPTL2 SUB1 TRAF5 CD24 AKAP12 AZGP1 TNC MAOB SGCE UBE2E3 MMP3 NAT1 GALNT7 FBL PEG10 NFIB H2AC18 PDGFRL MXRA8 CXCL12 PTGIS MYL9 GAS1 SRPX DCN PROM1 SFRP4 SLC19A2

Column: 1471-2164-14-102-S4.xlsx-Sheet1-Unnamed_69
Genes (47): FOS RAB5IF GRIA2 ECHDC2 C4B PRDX4 CKS2 PIP MRPL13 NIBAN1 LIMCH1 PBK TACSTD2 CCNB1 KIF13B H2AZ1 CDKN3 BTG2 SORBS2 ZBTB18 SCUBE2 C4A LTF SQLE EVL EGR1 POLR2K DUSP1 UBE2S ZFP36 ELOC SMS ZFP36L1 MAD2L1 FOSB RRM2 IER2 BIRC5 NKX3-1 KPNA2 NAT1 CCN1 RAN NME1 PSD3 SRSF5 PRC1

Column: 1471-2164-14-102-S4.xlsx-Sheet1-Unnamed_73
Genes (36): UBE2S HSPB8 LIMCH1 SQLE TMC5 GALNT7 NR2F2 COX6C BEX1 TACSTD2 POLR2K MUC1 PSD3 INTS6 EHF LTF ZBTB18 ZFP36 LSM4 NKX3-1 PIP HSPB1 NAT1 IQGAP2 PIK3R1 ESRRG TMEM123 C4B MBNL1 ARHGAP29 EFNA1 NME1 C4A ZFP36L1 ATP6V0B COX17

Column: 1471-2164-14-102-S4.xlsx-Sheet1-Unnamed_77
Genes (111): PCM1 CAP2 LRP2 ENPP4 FOS PCSK6 CYP2B6 MLPH C4A CFB SIAH2 GREB1 ASS1 VAV3 S100A9 PDZK1 BMPR1B DBNDD2 NPY1R SLC30A1 RAI2 MPHOSPH6 CELSR1 SERPINA3 ZBTB18 NOVA1 KCNK1 G6PD QDPR SLC39A6 TFF1 S100A8 DACH1 DCAF10 BCL2 S100A7 CDKN3 MAPT MED13L STC2 TMSB10 TBC1D9 RETREG1 NAT1 UGCG ABCD3 CDKN1B IGF1R SUB1 ARNT2 CHPT1 SDC1 SETBP1 PMAIP1 JPT1 MYB TXN KRT7 KYNU SLC25A1 IL6ST PSD3 RABEP1 BTG2 ARMCX2 ESR1 KDM4B SLC7A5 EVL EGR3 CMC2 C4B SQLE CSAD CST3 IDH2 ARMCX1 DCPH1 NKX3-1 WFDC2 SRSF5 GATA3 NIBAN1 GFRA1 KMO CLCA2 DUSP1 CA12 ADCY9 CD24 GRIA2 SLC19A2 KIF5C CACNA1D RTN1 KIF13B LRIG1 DHCR7 SCUBE2 TCEAL4 FOSB CHAD TRAF5 COMT SEC14L2 TKT INAVA ABAT CDC20 PLAT RRM2

Column: 1471-2164-14-102-S4.xlsx-Sheet1-Unnamed_81
Genes (91): TXN TNFAIP8 FOSB VCAM1 HLA-DQA1 NAT1 PTDSS1 STC2 EVL IL7R LAPTM4B SQLE EGR1 C1QA SCUBE2 GZMK CD48 MRPL13 ECHDC2 PTPRC LCK C4B HLA-DMB CD53 TMEM176B HLA-DRA PRDX4 CCL5 NKX3-1 UBD C4A GALNT7 CD3D CTSC CXCL13 SLAMF8 DUSP1 LY6E MLPH IL23A STAT1 NCOR2 LAP3 HLA-DMA ISG20 AHCY IER2 TRA CTSS ELOC LIMCH1 COBL KIF13B IL2RG GBP2 IL32 CD8A SRGN CXCL9 C1QB LTB KDM4B APOBEC3G LAMP3 CD163 FGL2 MUC1 ESRRG CD52 CD2 MS4A4A CXCL10 PSMB9 TAP1 ADAMDEC1 AZGP1 GZMA CXCL11 PLAT NIBAN1 SUB1 LTF SORBS2 PSD3 GBP1 TACSTD2 EFNA1 LYZ TFRC FMO5 FOS

Column: 1471-2164-14-102-S4.xlsx-Sheet1-Unnamed_85
Genes (177): AZGP1 YBX1 PTPRC APOC1 NCOR2 TMEM176A FOS MYO5C IGF1R PRF1 ATP1B1 UBD ISG20 LCP1 NIBAN1 HLA-DQA1 S100A8 PHB1 PGK1 AR AHCY CTSC CD27 RARRES1 EVL IL2RB IRF8 RAC2 CD37 SRRM2 CCR5 CD2 FOSB FTL DACH1 C1QB ZBTB18 MLPH DUSP1 GBP2 PTDSS1 TMEM176B IL10RA FMO5 APOE CXCL13 NAT1 PRDX4 LTB C1QA GIMAP4 ARHGAP32 CXCL9 LPP LYZ IL23A CORO1A ZNF395 TMC5 ADAMDEC1 SCUBE2 HLA-DRB1 UBE2S SRGN CD53 SOX9 HLA-DMA TFAP2A TACSTD2 LCK IFI30 ENO1 IRF1 SORBS2 PSD3 CDV3 C4A PLEK NTN3 CKAP2 RBM5 GBP1 STC2 HLA-DPB1 SGSM2 ICAM3 EGR1 HLA-DQB1 PTTG1 LRP2 TXN LCP2 HES1 CTSS ARHGEF12 GMFG ECHDC2 GZMA TNFAIP8 RAB5IF SLAMF8 EFNA1 KDM4B NBPF10 HLA-DPA1 APOBEC3G HLA-DRB5 HLA-DMB KIF13B PLP2 NKX3-1 WNT5A NBPF14 WARS1 SELL LAP3 RAN GALNT7 CD163 RAI2 HSPG2 KLRK1 LAMP3 GPNMB CD8A IL2RG GNG12 TAP1 IL7R CXCL11 SRSF5 ESRRG SUB1 LIMCH1 VCAM1 NBPF1 FGL2 MRPL13 TRA CCN1 HLA-DRA GZMK CCL5 NME1 LSM4 BBOF1 CD48 MRPS12 IER2 LY6E CST7 PSMB9 LTF SQLE STAT1 TTC3 CCL2 VGLL4 ELOC KPNA2 COL1A2 MS4A4A CD52 NBPF12 CXCL10 C4B SEC14L2 TRAM1 LGMN UBE2L6 CACNA1D PSMA2 IL32 MUC1 CD3D PALLD MS4A6A

Column: 1471-2164-14-102-S4.xlsx-Sheet1-Unnamed_89
Genes (1897): IQCE CD6 GBP2 HPGD EXOC7 TAGLN2 ADAM15 AP3D1 SNX2 PIK3IP1 GSTT1 LAT2 TNFRSF21 AQP3 PTPN7 NUBP1 ZNF267 GYS1 FGF13 MAP4K1 B3GAT3 CETN2 AURKAIP1 GREM1 IL32 GIMAP5 LST1 CERS2 MYO6 APMAP XRCC5 IFI6 NETO2 GIMAP4 UGCG HBS1L ABCC1 ADRM1 PTDSS1 SLC9A6 H2BC12L PRR29 FAM234B ST6GALNAC2 TMBIM4 SKAP1 TSPAN3 CAB39L GYPC PLIN2 PAQR4 EFNA3 RTN3 SMARCA1 PLA2G12A TSC22D2 TJP1 AIF1 DCXR ADM CLEC2B WLS SGK3 MAN2A1 PLEKHO1 MPP1 NOL3 DNAJB2 HPX PTGER4 RFTN1 BCL2L1 FABP5 FADS1 PPP2R5B NELFCD EGFR SLCO2A1 KMO COPZ2 BTN2A2 ITPR3 C2 TRIB1 PLEKHF1 EIF4EBP1 NUDT9 OGT SH3PXD2A PTTG1IP JAK1 MTMR4 F2RL1 IRF4 UBA7 CHRDL1 RBL2 SUSD6 PGAP6 LDAF1 OBSL1 IGFLR1 HLA-DOB LXN C3 BTN3A3 ARHGAP1 SSBP2 TLE5 FIBP CYFIP2 TNIK SIT1 PTGDS MS4A6A KLHL27 STK10 MAPK1IP1L CBR4 DUSP8 S100A7 MLPH TCEAL4 NDUFB6 GCHFR IL15RA BID FHOD1 WDR13 NFKBIE PDE4B DHCR7 ADCY9 IFITM1 KIAA0232 GORASP1 DIO1 NDST1 RPS12 ENDOG COL8A2 EPCAM KCTD14 RNPEP CD2 PRR15L SLC12A2 PHLDA2 KREMEN2 RCAN1 HSPG2 SLPI ACYP1 NAT10 NCOA1 ABHD11 RGS1 PCBP4 MYL9 PPM1G SALL2 NOTCH3 WARS1 HACL2 TCN1 GINS1 MLX RAB11A RIDA LSM6 SLC9A1 USP25 COQ9 FAM110B MAP4 ZMYM6 CAPNS1 COX5B SLC43A3 ASPM ZNF239 MORC4 SH2D2A LEF1 TP53I11 LHFPL2 PLEK LOXL1 TACC3 SLC6A8 H4C8 CYP51A1 MAD2L1BP MOB1A MICB DDB1 PTK7 STEAP3 CYBB NEIL1 METRN EMP3 TPI1 ZMYND8 H2BC9 CDC34 DYNC1LI2 UBE3C TAPBP SEC61A1 RPS19 PPP4C COMP EMC2 USP3 ELF3 RHOA SGMS1 MBOAT2 OLFML3 TMEM134 MNDA IRF8 HLA-E CHMP5 RAB25 CUX1 SLC44A4 HACD3 EHF CD14 NANS DHX32 TUBB4B TMEM243 CXCL12 S100A11 RASGRP1 INHBA ATP2B4 CDK2AP1 SPTLC2 ELAPOR1 TARBP2 PGD SLA NR2F1 PSMD5 ITM2A CAB39 HMGB2 SP100 RAP2B LRRC17 IGF2R ALOX5AP CPVL IRF1 TXNRD2 ARHGEF18 ARHGAP32 STOML2 RPS6KA2 CDK4 GPRC5C ATP6V1C1 CAVIN1 TF TM7SF2 FCGR2C RBX1 FAS CD47 MKKS PSKH1 NPM3 RGL2 CRYZ PC EFS TSPAN31 LRP3 RNF138 ARHGAP45 GUK1 RHOH LOXL2 HGS ESRP2 ATF4 NSDHL CD52 BLTP2 KHSRP CTSL LSP1 PAK2 DENND1C CYP4B1 MAFB ITGA3 NMI SDC2 LY75 IVD PLIN3 VWA5A FKBP9 AK2 RPS5 CCL5 CALD1 SCMH1 IRF6 PLOD1 FIG4 CDC40 SAC3D1 LONP1 BSG BLNK SIAH2 IDO1 MTDH DPYSL2 ALDH5A1 SCAND1 INPP1 JAG2 LCK UGT2B28 MGAT4B ABLIM3 ALDH1A3 CHKA LYZ RGCC SMARCA4 TRIP12 CEACAM1 AEBP1 PLTP PPP2R3C CCDC47 LAMP5 PPIB SCAMP4 TMPRSS3 TRAF3 PPP1CB DUSP2 KDM6B EDNRA PRCP S100A9 TRIM22 MID1 AHNAK2 TMX1 CDKN1C TNFAIP3 TNS2 HLTF SPOCK1 HMGCS2 ZNF7 ACTG2 IFT20 RPP30 HS1BP3 AHCYL2 ENTPD1 KRT19 RABGAP1L NCOA4 SC5D SERPINH1 TMEM43 SLC2A10 ANKRD27 AKT1 SEC16A SLC38A6 RETSAT AMPD3 COL1A1 CDV3 PFKL TREM2 MPC2 AP1G2 VAMP5 ZNF706 TASOR2 CCDC28A TBCB GPATCH2 SLC2A4RG GGTLC1 ECHDC2 MDN1 SP140L CXCL14 GHR RAD17 SERPINA5 CASP8AP2 NHERF1 MSRB1 FOXA1 SERPINB9 METTL18 TPM2 GTF2B APTX CIB1 CLN3 SDC4 ELOVL1 RAB27A CYP2J2 VGLL4 FDFT1 STX3 PLSCR1 DUSP6 GBE1 MRPS34 PIKFYVE SRGN CXCR4 ERLIN2 FAM174C CD3E RTP4 RPL10A FYN SH3GLB2 CX3CL1 NSA2 SLC75A1 SMG7 CUL7 MICAL2 RGS10 IFT46 SLC1A3 MRPS35 PMAIP1 HLA-DMA STBD1 PIP4K2A CD86 SCARB1 LILRB1 SOD2 PEX14 NCOR2 TXNDC5 SLC19A2 TMEM70 WTAP DPM2 TAP1 DAP LY86 CDH1 VWA1 OSBPL2 MPV17 ERG28 RTCB CHPF CAPN2 OPTN LCP2 UBFD1 ASL RIPK2 BMAL1 POLR2E DHRS2 SLBP TSPAN15 SNRPD2 PDPK1 SLC37A1 TSPAN9 C1orf54 ISCU ANO10 PPP1CC HLA-A WIPF1 FZD4 DECR2 MCAM PIM2 KRT18 RHOBTB3 GSTM5 ARHGEF6 HYI NR3C1 ADGRG1 EFEMP2 PDHB LCP1 STK39 RAB5B TRAM1 TAOK3 NDUFC1 GLB1L2 ATP6V1G1 HES1 ASXL2 NOL7 TLE4 CAND1 PLEC SHMT2 PIK3C3 LMO4 NDUFA13 PPWD1 INTS8 SPRY4 TRIM38 POP4 ASRGL1 CEBPA MBNL1 CES3 DGKD CDKN1B SPINT1 FXYD5 ATP5PF FSTL3 FMO4 TBC1D8 SCAP CNN1 ZBTB16 SUZ12 DLGAP4 MRPS28 RNF126 H1-2 CYP27A1 MGST2 IRAG2 P4HA1 LY6E RTN2 S100A8 FZD1 ABHD4 SLC17A5 RBMS1 RABEP2 QTMAN NPAT DYNC1H1 COL6A2 B2M STXBP2 TRIO BTN3A2 FUT6 COBL ARPC5 GUSB GPD1L SNX10 IFIT1 CREBL2 CDC42EP1 KLHL2 MB PFKM TRIP10 SPR FNBP1 ULK1 CDK10 S100A13 CLDN7 WEE1 SETX IMPA1 LIMCH1 ETNK2 ALDOA SNURF TRMT5 COQ8A ATP8B1 TMEM140 AK1 PLAGL1 NECAP2 STARD7 LMBRD1 CCL18 INPP5D UBD IL2RG NPDC1 GFRA1 PLAAT4 DCAF6 PSMB8 ACADSB EIF2B4 PON3 C1QB ANXA1 ZNHIT1 KCNE4 PDCD10 CEACAM5 PTPRO SMAD4 BCL2 LMO2 ZDHHC4 KANK1 NSMAF MAPK13 CPSF1 LAPTM4B ATP6V0C ANP32E TMEM126B TAF10 ERBB3 ATG9A TMT1A P4HA2 KRT7 H2AC8 AAMDC CALU NTN3 VPS35 C1S GZMK KIT CST7 SERPINB1 SDC1 ADAR ATP2C2 STAT1 EFNA1 HMOX1 CCNO ALDH4A1 DIP2C PTPN3 CSF2RB AKR1B1 HERC6 SGSH SYK IFI44L SIAH1 IFI16 EBAG9 TOPBP1 CROT TMEM97 FOS PILRB PDE4DIP NEMP1 HYOU1 RNF24 RLIG1 CHST1 ALDH1A1 ECHDC1 TARBP1 IL7R HSPA13 TMEM131L HMGCS1 CD48 LRRC8D CIAPIN1 COL5A3 PSIP1 ANPEP C3AR1 EPHB4 E2F5 SDF2 F12 APOL6 PITPNB CTSS KLRK1 TNFAIP8 AP2B1 CCN1 UQCR11 PKD1 CENPB SCUBE2 CBX7 WWC3 CD84 LPAR2 LBH MEF2C CXCL8 REV3L CYBA SPOCK2 PLPPR2 PIK3CD FKBP11 CYB561 LRRC41 RMC1 SNX6 TRANK1 NUTF2 IFI35 PLA2G4C LAPTM4A SLC29A3 MYC TGM2 GIPC1 ETFA EPB41L4B ENPP2 TNFRSF1B PSME1 HLA-DPB1 DLG3 GFUS UBA2 MRC1 ARHGDIB ASAP2 ABCC3 FPR1 HLA-F BNIP3 CTNND1 KCND3 GSPT2 DMXL2 RPL17 USPL1 HCK CDKN2C RARRES1 CNBP FYB1 APOOL MATN2 LCN2 MGRN1 RAB11FIP5 DRAM1 ALOX5 RABGAP1 MAN2B1 CORO1A PTPN2 GPX4 GPSM3 PSMB9 HLA-DPA1 RTL8A AP3S2 LGMN CPE EPS8L2 CAPN1 GSTO1 NPEPL1 TNS3 MTMR1 BBLN PRKCQ NME4 RPF1 LAD1 PPM1J CD8A ARHGEF5 PPME1 FCGRT TGFBR2 TRIM21 ACAA1 BTG3 THBS2 EPS8L1 ST14 MFAP2 AHDC1 GPRC5A HSPB1 CSGALNACT1 BEX1 PLPP2 PUF60 CDK2AP2 DSE MYO1C IL1RN RPL21 WWC1 PSAP PPM1H C1orf56 ACAD8 VPS37C TNFAIP2 ATP6V1B2 ZNF146 LDHA ACTR1B NGDN CD83 MYBL1 TGFBR3 BNIP3L CXCL11 CPNE1 BTN3A1 RREB1 THBS3 SLC67A1 SATB1 CD3D PRRG4 FCMR IPO13 KCNAB2 TMEM176A FAM117A SEC61G CD58 RBPJ TGOLN2 RIGI WASHC2C ACVR2A RFC5 ESR1 SGSM3 COL4A5 SORBS2 ISLR TOR3A FNBP1L RXYLT1 DR1 GANAB MLEC GLRX MX2 TAGLN UBR5 HLA-DRB1 MAST2 MFSD1 PALM2AKAP2 CCNF SERHL2 NAMPT UAP1 APOE SIRPA H2BC12 NFIC POR PLGRKT TXNIP POT1 BECN1 ACTR1A RSAD2 PPIC WDR7 ZNF609 INHBB KDELR2 SNRPD1 SCD BCAP31 STAT5A PUM3 GRP SEMA4A PYGB AGPAT2 IKZF1 KIF1B FASTKD1 ANXA4 RND1 KRT23 CEP170B DENND4B MAPK6 EFNB2 CANX MBD1 YWHAE HMGB3 PPFIBP2 ARF5 RAB1B DHCR24 SERF2 SMC4 CTNNBIP1 TMEM87A PEDS1-UBE2V1 FKBP4 TTC19 MAP7 SHTN1 MYBPC1 RPL28 CD99 TBL1XR1 EIF1B GSE1 TCF7 CFL1 TIMP1 UQCRB MTUS1 EGR1 USP18 THBS1 APEX2 CTSW CCL3 HLA-DRB5 RANGRF APRT RRP1B SLC25A46 GDF15 MED16 SPATA2L PA2G4 SNRPC EVI2A HNRNPAB ZNF692 KLF9 TGIF2 HIP1 SCYL3 MMP9 NEDD8 STUB1 GAPDH SERPING1 SPCS2 FAM168A DDX17 FBL SP110 SCGB2A2 ACP6 PDAP1 MAP1B TMEM8B ATP6V0E2 PPA2 RNF139 BLVRB MEGF9 CCND1 CRYAB NCF2 GNAS CCR5 LRRC15 GGCT MSX2 CCN2 ALOX15B BIRC3 PVRIG ARFIP2 LTB RNASE6 KCNK1 RPS27 TCF25 PDP1 PTPRE ECM1 RNF39 RALA MAGED2 PARP8 TACSTD2 CSF1R PGLS SMCHD1 BRD4 PECAM1 FCGR2B CD74 PTPRF VPS4A SDHD BATF3 KRT8 TAPBPL EFNA4 DPP3 SECTM1 CD38 CTSB FPGS PSMB10 PPP2R3A CCL19 CD4 CELF2 PTTG1 NOMO3 NEDD4 FCGR1A EEF1G ARIH1 TLE1 CAAP1 ENY2 SERPINB6 RNF11 VCAN NR2F6 GMDS FCHSD2 GNB1 ESD UBN1 ZKSCAN4 SLC31A2 PLA2G2A MRPL48 CXCL9 MS4A4A LRP10 DCTN3 CLDND1 PIM1 CBR1 HOMER3 EIF4A2 LRP2 HLA-G PEA15 CKB PRKCSH ITGAE LTBR HMGN2 PPDPF UBE2L6 RUNX3 CUTC VPS37B HTRA1 ADPGK TMED3 FUCA1 S100A4 PCDH7 DGKA DRC4 INPP4B ABCD1 PSD3 STK17A PTPN6 HGD CADPS2 NDUFB4 STOM TMEM45A KDELR1 DIPK1A BANP PHF11 DKK3 TPBG NNT CHST12 PXMP4 IFIT5 GNA11 UTP6 SRD5A1 CORO2A CDC37 HPRT1 PLXNC1 IFIT2 PDLIM5 CFDP1 POU2AF1 RBM12 FCER1G TUBB2A CNN3 RPL30 JCHAIN NFATC1 AHR LGALS9 APOBEC3G CCNB1IP1 ILK TMEM214 INF2 MAT2B IQGAP2 ADAP2 HEXB NUCB2 COX11 TASOR RTN1 PCNA EVI2B PTAFR CRIP2 ALDH3A2 FST DDR1 ITGB2 ZNF189 MPHOSPH6 IRF7 AZIN1 BIK CLTB FKBP14 ACSL5 PHKB MANSC1 LTBP3 ARPC1A LPXN ALCAM SSR4 PRSS22 GBP1 RGS3 CLDN4 NBR1 MIF CCND2 GSS GMFG TGFB1I1 ADA LAPTM5 SPON2 PIP4K2C DECR1 CAMK2G TFAP2B NUP62 PERP KIF2A HERPUD1 CYB5A CSK TMEM259 RUBCNL PXDN EEF1A2 ATP9A FUT3 CCR1 FASN SNRPN IFIT3 NFKB1 COPG1 CHI3L1 ADIPOR1 CCL8 BTN2A1 IDI1 PKM IDH1 SUSD4 APOD DBI ICAM1 IDH2 PCDHGC3 RRBP1 ITGB4 GGT1 PCDHGA1 MKNK2 RNF187 HEY1 BGN HECA ETFB BMERB1 BSCL2 TMC5 MTHFD1 C1QA PIK3R1 TOM1 CLDN3 MED28 CFB LAIR1 PCDH1 FAAH ENC1 SPDEF BASP1 NUAK1 STC1 CERS4 SGPL1 LTA4H VPS4B DUSP1 SLC35H1 CTSC CRABP1 IRX5 CRK ACY1 ERGIC3 EEF1B2 SOX4 CPQ HOMER2 PRIM1 ZCCHC10 NMT1 GPX7 MSMO1 MEX3D SYNE3 KRT10 CRAT N4BP2L1 UFC1 ITGA2 NABP2 SYNE1 PPP1R14B DHX15 DDX46 DENND2D PBK COPS7A GALNT11 IL13RA1 SSH3 PSMB5 RPS16 NOMO2 RPS9 NRSN2 RGPD5 PPIF THY1 CARHSP1 ACP5 ARL6IP4 RASSF2 WAS CTDSPL EGR3 MLF2 RND3 ZNF432 HLA-DMB QPRT RPN2 COPE CXCL10 HLA-DQB1 AP1M2 F11R ERO1A HK1 RNF103 MEN1 NR1H3 GSK3B GABRP PON2 CD300A APOBEC3B LOX SIL1 KCTD12 MSRB2 RNF141 ARHGEF3 CD79A USP47 SORD MT1X CACFD1 UBE2J1 PKP3 NF1 ADAM9 MARCKS MST1R SHC2 IRF9 ABCG1 TRMT13 LIPA SMARCD2 TYMS DRC9 SPCS1 EPB41L3 GNB2 UQCRQ TSKU SH3YL1 PKIG H3C10 FCGR3B MMP11 IL10RA KIF3B ATM SELPLG AGRN FAM174B PIP5K1C APLP2 DYRK1A PPP1R13B DDA1 HIP1R SLC1A1 MYO1F PDS5B FTL COA1 APOC2 TSPAN1 DOCK6 ZFYVE26 JADE2 GSAP RPS29 FAR2 AACS SORT1 MTA1 VAPB SCNN1A PRR5 ZNF207 PARP12 CD151 LSS SLC7A7 INPPL1 CDCP1 LSG1 PDIA5 SUPT4H1 HCLS1 TRIM68 FMO2 GYG1 HLA-C URGCP DUSP10 SH3GL1 CYRIB NEDD4L PCYOX1 COX6A1 HMG20B CD163 ITM2C ZNF302 ATP7A LILRB3 HACD2 MIEF1 SFRP1 SCGB2A1 ATN1 FHIP2B DERA CAPRIN1 TSC22D1 MAN1C1 CKAP2 AGL CLSTN1 EXOC3 SELL ARHGEF2 RHOB SH3BP4 CDC42BPB ANKRD12 SAMHD1 RPL19 UBA1 ITGAV PRSS8 PDLIM1 IGSF3 PDZK1IP1 IL17RB EPB41L2 ST6GAL1 LTF ALDH3B2 C1orf116 CCL2 CTNNA1 APOL1 MAOB CXCL13 GIMAP6 ZYX PTGS1 FMO5 AZGP1 DNAJA1 CHMP4A RANBP6 COL11A1 NPRL3 SHC1 CARM1 MAOA SRI RUSF1 SCRN1 ABCA1 MYO10 NIF3L1 GOLGA2 S100A2 FKBP15 DPYD CYTH4 UNC45A ACOX2 EI24 RAB15 PTPA SMAD1 GCH1 ACSL1 MIPEP NALF2 SNRK RPL23 GOT2 SCRIB SH2B3 VTCN1 RBBP4 PSMA6 ARHGAP15 RCL1 RGS19 SLAMF8 PSME2 TBC1D16 IL20RA SEZ6L2 LSR GPRC5B EEF2 IFITM2 DDX60 ARF1 NFKBIA LILRB2 RSBN1 MCUB IGL ARFIP1 RESF1 MLXIP ZNF91 RPL23A ATP1A1 CASP6 ARHGAP8 PHLDA3 NUMA1 VSIG4 TUFM ANKRD28 NOC3L TNFRSF12A GOSR1 RHBDF2 ATP6V0D1 HECTD3 NCF4 RBM15 CFHR1 HRAS ING1 CYB5R4 NDUFS4 TEAD4 IFIH1 TSR3 SLC25A6 HLA-DRA SELENBP1 CDS1 SRRM2 SLC43A1 IGF2 MAX SLCO2B1 CASP1 GRB7 NUP42 ZBED1 EPS15 TSLIG3A PARD3 COXFA4L2 HK2 ZNF467 TSC2 TRPS1 S100A10 APOC1 RAC2 MCM3 S100P PTPRC A2M GAS2L1 ZNF652 DALRD3 PPT1 FGL2 CUL4B BAG3 PLK2 ALAS1 CHST6 LBP VIPR1 VAMP1 FNDC3A LPAR6 LAP3 MBD3 ITGAM NCK1 DEAF1 DDX41 TOX3 NKX3-1 NUP153 ACACA PRKAR2B FADS2 RALB INPP5A PDGFA IFI30 CTTN FAM53B INSR CLCN3 CHPT1 TMED5 PSMG2 ALDOC MFAP3L FAH RTL8C KYNU ISG20 LDHB DYNC2LI1 CEP15 BLMH LAMP3 SLC25A1 TRA ADORA2A FBXO7 CLEC7A CEP57 ICAM3 ALDH6A1 PTGIS ATP5F1D PPL STAT5B WASL ME1 ANKRD36B EGR2 INTS1 HOXC10 NEBL PXN DKC1 SREBF1 LEPROTL1 TARP COL5A2 SLC38A1 TUBB3 MYG1 SLC30A1 EDEM1 TATDN2 PDLIM7 TBX3 GSTZ1 ANKRD11 SMN1 MBOAT7 BST2 MS4A1 RAB14 CCL4 CYB5R2 AR PTPRCAP ADA2 KDM5B DNM2 PIEZO1 BCL11A PLEKHO2 SMPD1 COL10A1 CDR2L PYCARD AP1S2 IL6ST G6PD H4C3 CYLD SYNE2 TPST2 PCMTD2 DCK SEMA5A DAP3 NTAN1 PLEKHA5 SHFL ARHGAP25 GALNT7 PEG3 IQCK ME2 LMAN2 GALE PSME3 HLA-B PLA2G2D GGH IFI44 ZCCHC14 OASL COL18A1 IFFO1 CLCA2 ABCA3 USP22 TANK SASH3 RPS20 ASB13 TPM1 UBR2 HILPDA MUC1 IGFBP2 CD37 SGCB RHBDF1 HERC5 RACGAP1 COL1A2 RAP1A SEMA4D COMMD8 EZR RGL1 COG7 LYST NCKAP1L GPR107 MUC5B MAGT1 WWC2 SELENOT ELMO3 SLC39A8 PAWR LDLR EGFL7 ACSL3 PLXNB2 ADSL PLAC8 SCGB1D2 GZMA EIF3E IRF2 MICAL1 ISG15 MCM5 TDRD7 WSB2 SLC25A4 ADAMDEC1 SIDT1 MYO5C TEX264 YARS1 EIF4A3 LGALS3BP HEATR1 COMT OAS2 CRLF3 CNOT2 ODR4 TJP3 DHX58 AP1S1 IL16 APOL3 MTERF3 OAS3 DERL1 GALNT6 PLAAT3 C1QTNF3 TXNDC15 KCNS3 MAGOH OAS1 CEBPD JUP FAF1 GFPT1 NUP210 VDAC1 MSN ECE1 SPRED2 TYROBP ESRRG STAU1 DEK FOLR2 ACTA2 VCAM1 TOLLIP CAPG MPG GPX1 CREG1 NRBP1 TAP2 HLA-DQA1 EFEMP1 IFI27 ZSCAN18 C1R TRPM4 COL5A1 POLE POLR2K PLAT PMVK SLC15A3 CD27 TPM4 ATXN2 RBFOX2 RYBP LBR SPATA20 PLD3 STX1A GBA1 MX1 STAT3 ATP5F1A IDH3G RNF38 GPC1 ARRB2 ZNF93 FCGR2A PISD IL2RB MXRA8 IL23A PMEPA1 STAP2 PARVA MGLL CLEC11A HEBP2 SPRY1 CHMP1A TMEM176B PRF1 SEPHS2 HLA-DRB3 MMP12 SERPINE1 MPZL1 TLR2 TNFRSF10B CD53 PNRC2 LY96 LOC102724197 C1orf115 PDXDC1 P4HB CUEDC1 PRKD2 CTDSP1 MDFIC ZNF358 RAB11FIP1 BTG2 DCP2 POLR3C TAX1BP3 VOPP1 KANK2 LYN PIP ARHGAP19 FKBP2 RNASE1 SOWAHC CASK CTSH CDC16 PSME4 DHTKD1 HMGN4 PLCG2 TIMP3 XAF1 ODC1 TTLL12 CD63 PARL PTPN1 SPAG5 PEBP1 TEX261 OSBPL10 TMEM132A AP4M1
